Paper: PMC12307183
Gene lists read by software from the paper's tables and supplementary files (Rummagene). Names were converted to human gene symbols, whatever the organism studied; row order is not kept.

Column: fphar-16-1636576.nxml-TABLE_4-Targets_name
Genes (9): KRAS ESR1 HSP90AA1 CASP3 PPARG IL2 BCL2 TNF ERBB2
